Source: Rummagene, which extracts columns of genes from supplementary tables. Genes are given as human symbols even where the study used another organism, and not in the table's order.

Genes (113): RPS10, A2ML1, RPS6, RPL18, ATP5PO, ASNS, MDH1, RPLP2, EEF1D, RPL22, TAX1BP1, RPS23, NPC2, KRTCAP2, BTG4, ATF4, RPSA, RDX, RPS8, YBX2, BTG1, TRIB1, DAD1, RPS25, RPS16, ATP5MG, TAGLN3, RPS3, NTSR1, TUBA3D, RPL34, PABPC4, SSR4, RPS19, PAIP2B, DDX17, JUN, RPLP1, FLI1, HSPB9, FOSL2, RHOA, EGR1, CHRAC1, SSR2, RPS5, RPS26, CFL2, ARF1, PROSER1, CSRP1, CYB5A, RPL15, DYNLL1, CALR, RPL19, HSPA5, NSA2, SDCBP, XRCC4, RPL35A, TPT1, OSTC, KLF5, CAMKMT, LARP6, AHCY, RPS7, YAP1, TPM1, ATP5F1A, SARAF, RPS3A, RPL18A, CCNI, RPL14, ITGA7, RPL21, RPN2, RPL23, RBM3, RSL24D1, RACK1, RPL28, YWHAE, RPS14, GRHL2, SPSB4, CHL1, PPIB, RPL32, MYH9, TIMP3, FAU, FAXC, CASP7, ITGB1, TNIP1, SLC25A31, ATP5F1B, NACA, SLC25A3, YTHDC1, TOB1, HSP90B1, FERMT2, MDH2, RPL10A, EFHD1, FTH1, SNX10, PAK3, ITGA9
Column: develop-153-205340-TableS3.csv--Preferred_name

Paper: PMC13539428
